Gene lists read by software from the paper's tables and supplementary files (Rummagene). Names were converted to human gene symbols, whatever the organism studied; row order is not kept.

Genes (188): ARID2, BCL11B, BCL6B, BPTF, CASZ1, CEBPG, CHCHD3, CREB3L4, CTCF, CUX2, CXXC5, DMRTA1, EMX1, FBXL19, FEZF1, FOS, FOXA3, FOXD3, FOXH1, FOXI3, FOXJ1, FOXO1, FOXO4, GMEB1, GRHL1, GRHL2, GRHL3, HES3, HESX1, HEY2, HEYL, HIF3A, HMGA1, HMGN3, IRF6, KAT7, KDM5B, L3MBTL4, LIN28A, LIN28B, MLXIPL, MTF2, MYCL, MYCN, NANOG, NANOGP8, NFE2L3, NFXL1, NFYB, NKX1-2, NR2F6, NR5A2, NR6A1, OVOL1, OVOL2, PATZ1, PKNOX2, POU3F1, PRDM14, PRR12, PURG, RORB, SALL3, SCAND3, SNAI3, SOHLH2, SOX11, SOX13, SOX15, SOX21, SOX3, SP4, SPIB, TCF15, TCF7L2, TERF1, TET1, TFCP2L1, TFDP2, TGIF1, THAP9, THYN1, TOPORS, YBX2, ZBED4, ZBTB12, ZBTB24, ZBTB3, ZBTB46, ZBTB8B, ZFP42, ZFP62, ZFP69B, ZFP82, ZIC2, ZIC3, ZIC5, ZIK1, ZKSCAN3, ZMAT4, ZNF100, ZNF101, ZNF134, ZNF138, ZNF141, ZNF146, ZNF165, ZNF177, ZNF195, ZNF219, ZNF22, ZNF232, ZNF253, ZNF254, ZNF260, ZNF267, ZNF273, ZNF281, ZNF286A, ZNF300, ZNF331, ZNF334, ZNF33A, ZNF345, ZNF385C, ZNF397, ZNF398, ZNF418, ZNF43, ZNF431, ZNF462, ZNF48, ZNF486, ZNF488, ZNF493, ZNF496, ZNF518A, ZNF519, ZNF525, ZNF532, ZNF544, ZNF552, ZNF567, ZNF587B, ZNF595, ZNF607, ZNF613, ZNF616, ZNF620, ZNF644, ZNF649, ZNF66, ZNF660, ZNF670, ZNF675, ZNF678, ZNF680, ZNF681, ZNF682, ZNF687, ZNF689, ZNF691, ZNF704, ZNF708, ZNF713, ZNF718, ZNF730, ZNF732, ZNF766, ZNF782, ZNF786, ZNF787, ZNF793, ZNF813, ZNF814, ZNF84, ZNF845, ZNF853, ZNF860, ZNF878, ZNF90, ZNF91, ZNF92, ZNF93, ZSCAN10, ZSCAN16, ZSCAN2, ZSCAN31
Column: 41598_2020_76705_MOESM10_ESM.xlsx-Sheet1-ensembl; 41598_2020_76705_MOESM10_ESM.xlsx-Sheet1-external_gene_x
Caption: significant transcriptional changes by OSKM reprogramming for 72 h (Figs. 2B, S6, and Table **S9**)  Supplementary Table S9

Genes (1624): ADNP, ADNP2, AEBP1, AEBP2, AHCTF1, AHDC1, AHR, AHRR, AIRE, AKAP8, AKAP8L, AKNA, ALX1, ALX3, ALX4, ANHX, ANKZF1, AR, ARGFX, ARHGAP35, ARID2, ARID3A, ARID3B, ARID3C, ARID5A, ARID5B, ARNT, ARNT2, ARX, ASCL1, ASCL2, ASCL3, ASCL4, ASCL5, ASH1L, ATF1, ATF2, ATF3, ATF4, ATF5, ATF6, ATF6B, ATF7, ATF7-NPFF, ATMIN, ATOH1, ATOH7, ATOH8, BACH1, BACH2, BARHL1, BARHL2, BARX1, BARX2, BATF, BATF2, BATF3, BAZ2A, BAZ2B, BBX, BCL11A, BCL11B, BCL6, BCL6B, BHLHA15, BHLHA9, BHLHE22, BHLHE23, BHLHE40, BHLHE41, BMAL1, BMAL2, BNC1, BNC2, BPTF, BRF2, BSX, CAMTA1, CAMTA2, CARF, CASZ1, CBLL2, CBX2, CC2D1A, CCDC169-SOHLH2, CCDC17, CDC5L, CDX1, CDX2, CDX4, CEBPA, CEBPB, CEBPD, CEBPE, CEBPG, CEBPZ, CENPA, CENPB, CENPS, CENPT, CENPX, CGGBP1, CHAMP1, CHCHD3, CIC, CLOCK, CPEB1, CPXCR1, CREB1, CREB3, CREB3L1, CREB3L2, CREB3L3, CREB3L4, CREB5, CREBL2, CREBZF, CREM, CRX, CSRNP1, CSRNP2, CSRNP3, CTCF, CTCFL, CUX1, CUX2, CXXC1, CXXC4, CXXC5, DACH1, DACH2, DBP, DBX1, DBX2, DDIT3, DEAF1, DLX1, DLX2, DLX3, DLX4, DLX5, DLX6, DMBX1, DMRT1, DMRT2, DMRT3, DMRTA1, DMRTA2, DMRTB1, DMRTC2, DMTF1, DNMT1, DNTTIP1, DOT1L, DPF1, DPF3, DPRX, DR1, DRAP1, DRGX, DUX4, DUXA, DZIP1, E2F1, E2F2, E2F3, E2F4, E2F5, E2F6, E2F7, E2F8, E4F1, EBF1, EBF2, EBF3, EBF4, EEA1, EGR1, EGR2, EGR3, EGR4, EHF, ELF1, ELF2, ELF3, ELF4, ELF5, ELK1, ELK3, ELK4, EMX1, EMX2, EN1, EN2, EOMES, EPAS1, ERF, ERG, ESR1, ESR2, ESRRA, ESRRB, ESRRG, ESX1, ETS1, ETS2, ETV1, ETV2, ETV3, ETV3L, ETV4, ETV5, ETV6, ETV7, EVX1, EVX2, FAM170A, FBXL19, FERD3L, FEV, FEZF1, FEZF2, FIGLA, FIZ1, FLI1, FLYWCH1, FOS, FOSB, FOSL1, FOSL2, FOXA1, FOXA2, FOXA3, FOXB1, FOXB2, FOXC1, FOXC2, FOXD1, FOXD2, FOXD3, FOXD4, FOXD4L1, FOXD4L3, FOXD4L4, FOXD4L5, FOXD4L6, FOXE1, FOXE3, FOXF1, FOXF2, FOXG1, FOXH1, FOXI1, FOXI2, FOXI3, FOXJ1, FOXJ2, FOXJ3, FOXK1, FOXK2, FOXL1, FOXL2, FOXM1, FOXN1, FOXN2, FOXN3, FOXN4, FOXO1, FOXO3, FOXO4, FOXO6, FOXP1, FOXP2, FOXP3, FOXP4, FOXQ1, FOXR1, FOXR2, FOXS1, GABPA, GATA1, GATA2, GATA3, GATA4, GATA5, GATA6, GATAD2A, GATAD2B, GBX1, GBX2, GCM1, GCM2, GFI1, GFI1B, GLI1, GLI2, GLI3, GLI4, GLIS1, GLIS2, GLIS3, GLMP, GLYR1, GMEB1, GMEB2, GPBP1, GPBP1L1, GRHL1, GRHL2, GRHL3, GSC, GSC2, GSX1, GSX2, GTF2B, GTF2I, GTF2IRD1, GTF2IRD2, GTF2IRD2B, GTF3A, GZF1, HAND1, HAND2, HBP1, HDX, HELT, HES1, HES2, HES3, HES4, HES5, HES6, HES7, HESX1, HEY1, HEY2, HEYL, HHEX, HIC1, HIC2, HIF1A, HIF3A, HINFP, HIVEP1, HIVEP2, HIVEP3, HLF, HLX, HMBOX1, HMG20A, HMG20B, HMGA1, HMGA2, HMGN3, HMX1, HMX2, HMX3, HNF1A, HNF1B, HNF4A, HNF4G, HOXA1, HOXA10, HOXA11, HOXA13, HOXA2, HOXA3, HOXA4, HOXA5, HOXA6, HOXA7, HOXA9, HOXB1, HOXB13, HOXB2, HOXB3, HOXB4, HOXB5, HOXB6, HOXB7, HOXB8, HOXB9, HOXC10, HOXC11, HOXC12, HOXC13, HOXC4, HOXC6, HOXC8, HOXC9, HOXD1, HOXD10, HOXD11, HOXD12, HOXD13, HOXD3, HOXD4, HOXD8, HOXD9, HSF1, HSF2, HSF4, HSF5, HSFX1, HSFX2, HSFY1, HSFY2, IKZF1, IKZF2, IKZF3, IKZF4, IKZF5, INSM1, INSM2, IRF1, IRF2, IRF3, IRF4, IRF5, IRF6, IRF7, IRF8, IRF9, IRX1, IRX2, IRX3, IRX4, IRX5, IRX6, ISL1, ISL2, ISX, JAZF1, JDP2, JRK, JRKL, JUN, JUNB, JUND, KAT7, KCMF1, KCNIP3, KDM2A, KDM2B, KDM5B, KIN, KLF1, KLF10, KLF11, KLF12, KLF13, KLF14, KLF15, KLF16, KLF17, KLF2, KLF3, KLF4, KLF5, KLF6, KLF7, KLF8, KLF9, KMT2A, KMT2B, L3MBTL1, L3MBTL3, L3MBTL4, LBX1, LBX2, LCOR, LCORL, LEF1, LEUTX, LHX1, LHX2, LHX3, LHX4, LHX5, LHX6, LHX8, LHX9, LIN28A, LIN28B, LIN54, LMX1A, LMX1B, LTF, LYL1, MAF, MAFA, MAFB, MAFF, MAFG, MAFK, MAX, MAZ, MBD1, MBD2, MBD3, MBD4, MBD6, MBNL2, MECOM, MECP2, MEF2A, MEF2C, MEF2D, MEIS1, MEIS2, MEIS3, MEOX1, MEOX2, MESP1, MESP2, MGA, MITF, MIXL1, MKX, MLX, MLXIP, MLXIPL, MNT, MNX1, MSANTD1, MSANTD3, MSANTD4, MSC, MSGN1, MSX1, MSX2, MTERF1, MTERF2, MTERF3, MTERF4, MTF1, MTF2, MXD1, MXD3, MXD4, MXI1, MYB, MYBL1, MYBL2, MYC, MYCL, MYCN, MYF5, MYF6, MYNN, MYOD1, MYOG, MYPOP, MYRF, MYRFL, MYSM1, MYT1, MYT1L, MZF1, NACC2, NAIF1, NANOG, NANOGNB, NANOGP8, NCOA1, NCOA2, NCOA3, NEUROD1, NEUROD2, NEUROD4, NEUROD6, NEUROG1, NEUROG2, NEUROG3, NFAT5, NFATC1, NFATC2, NFATC3, NFATC4, NFE2, NFE2L1, NFE2L2, NFE2L3, NFIA, NFIB, NFIC, NFIL3, NFIX, NFKB1, NFKB2, NFX1, NFXL1, NFYA, NFYB, NFYC, NHLH1, NHLH2, NKRF, NKX1-1, NKX1-2, NKX2-1, NKX2-2, NKX2-3, NKX2-4, NKX2-5, NKX2-6, NKX2-8, NKX3-1, NKX3-2, NKX6-1, NKX6-2, NKX6-3, NME2, NOBOX, NOTO, NPAS1, NPAS2, NPAS3, NPAS4, NR0B1, NR1D1, NR1D2, NR1H2, NR1H3, NR1H4, NR1I2, NR1I3, NR2C1, NR2C2, NR2E1, NR2E3, NR2F1, NR2F2, NR2F6, NR3C1, NR3C2, NR4A1, NR4A2, NR4A3, NR5A1, NR5A2, NR6A1, NRF1, NRL, OLIG1, OLIG2, OLIG3, ONECUT1, ONECUT2, ONECUT3, OSR1, OSR2, OTP, OTX1, OTX2, OVOL1, OVOL2, OVOL3, PA2G4, PATZ1, PAX1, PAX2, PAX3, PAX4, PAX5, PAX6, PAX7, PAX8, PAX9, PBX1, PBX2, PBX3, PBX4, PCGF2, PCGF6, PDX1, PEG3, PGR, PHF1, PHF19, PHF20, PHF21A, PHOX2A, PHOX2B, PIN1, PITX1, PITX2, PITX3, PKNOX1, PKNOX2, PLAG1, PLAGL1, PLAGL2, PLSCR1, POGK, POU1F1, POU2AF1, POU2F1, POU2F2, POU2F3, POU3F1, POU3F2, POU3F3, POU3F4, POU4F1, POU4F2, POU4F3, POU5F1, POU5F1B, POU5F2, POU6F1, POU6F2, PPARA, PPARD, PPARG, PRDM1, PRDM10, PRDM12, PRDM13, PRDM14, PRDM15, PRDM16, PRDM2, PRDM4, PRDM5, PRDM6, PRDM8, PRDM9, PREB, PRMT3, PROP1, PROX1, PROX2, PRR12, PRRX1, PRRX2, PTF1A, PURA, PURB, PURG, RAG1, RARA, RARB, RARG, RAX, RAX2, RBAK, RBCK1, RBPJ, RBPJL, RBSN, REL, RELA, RELB, REPIN1, REST, REXO4, RFX1, RFX2, RFX3, RFX4, RFX5, RFX6, RFX7, RFX8, RHOXF1, RHOXF2, RHOXF2B, RLF, RORA, RORB, RORC, RREB1, RUNX1, RUNX2, RUNX3, RXRA, RXRB, RXRG, SAFB, SAFB2, SALL1, SALL2, SALL3, SALL4, SATB1, SATB2, SCAND3, SCMH1, SCML4, SCRT1, SCRT2, SCX, SEBOX, SETBP1, SETDB1, SETDB2, SGSM2, SHOX, SHOX2, SIM1, SIM2, SIX1, SIX2, SIX3, SIX4, SIX5, SIX6, SKI, SKIL, SKOR1, SKOR2, SLC2A4RG, SMAD1, SMAD3, SMAD4, SMAD5, SMAD9, SMYD3, SNAI1, SNAI2, SNAI3, SNAPC2, SNAPC4, SNAPC5, SOHLH1, SOHLH2, SON, SOX1, SOX10, SOX11, SOX12, SOX13, SOX14, SOX15, SOX17, SOX18, SOX2, SOX21, SOX3, SOX30, SOX4, SOX5, SOX6, SOX7, SOX8, SOX9, SP1, SP100, SP110, SP140, SP140L, SP2, SP3, SP4, SP5, SP6, SP7, SP8, SP9, SPDEF, SPEN, SPI1, SPIB, SPIC, SPZ1, SRCAP, SREBF1, SREBF2, SRF, SRY, ST18, STAT1, STAT2, STAT3, STAT4, STAT5A, STAT5B, STAT6, TAL1, TAL2, TBP, TBPL1, TBPL2, TBR1, TBX1, TBX10, TBX15, TBX18, TBX19, TBX2, TBX20, TBX21, TBX22, TBX3, TBX4, TBX5, TBX6, TBXT, TCF12, TCF15, TCF20, TCF21, TCF23, TCF24, TCF3, TCF4, TCF7, TCF7L1, TCF7L2, TCFL5, TEAD1, TEAD2, TEAD3, TEAD4, TEF, TERB1, TERF1, TERF2, TET1, TET2, TET3, TFAP2A, TFAP2B, TFAP2C, TFAP2D, TFAP2E, TFAP4, TFCP2, TFCP2L1, TFDP1, TFDP2, TFDP3, TFE3, TFEB, TFEC, TGIF1, TGIF2, TGIF2LX, TGIF2LY, THAP1, THAP10, THAP11, THAP12, THAP2, THAP3, THAP4, THAP5, THAP6, THAP7, THAP8, THAP9, THRA, THRB, THYN1, TIGD1, TIGD2, TIGD3, TIGD4, TIGD5, TIGD6, TIGD7, TLX1, TLX2, TLX3, TMF1, TOPORS, TP53, TP63, TP73, TPRX1, TRAFD1, TRERF1, TRPS1, TSC22D1, TSHZ1, TSHZ2, TSHZ3, TTF1, TWIST1, TWIST2, UBP1, UNCX, USF1, USF2, USF3, VAX1, VAX2, VDR, VENTX, VEZF1, VSX1, VSX2, WIZ, WT1, XBP1, XPA, YBX1, YBX2, YBX3, YY1, YY2, ZBED1, ZBED11, ZBED2, ZBED3, ZBED4, ZBED5, ZBED6, ZBTB1, ZBTB10, ZBTB11, ZBTB12, ZBTB14, ZBTB16, ZBTB17, ZBTB18, ZBTB2, ZBTB20, ZBTB21, ZBTB22, ZBTB24, ZBTB25, ZBTB26, ZBTB3, ZBTB32, ZBTB33, ZBTB34, ZBTB35, ZBTB37, ZBTB38, ZBTB39, ZBTB4, ZBTB40, ZBTB41, ZBTB42, ZBTB43, ZBTB44, ZBTB45, ZBTB46, ZBTB47, ZBTB48, ZBTB49, ZBTB5, ZBTB6, ZBTB7A, ZBTB7B, ZBTB7C, ZBTB8A, ZBTB8B, ZBTB9, ZC3H8, ZEB1, ZEB2, ZFAT, ZFHX2, ZFHX3, ZFHX4, ZFP1, ZFP14, ZFP2, ZFP28, ZFP3, ZFP30, ZFP37, ZFP41, ZFP42, ZFP57, ZFP62, ZFP64, ZFP69, ZFP69B, ZFP82, ZFP90, ZFP91, ZFP92, ZFPM1, ZFPM2, ZFTA, ZFX, ZFY, ZGLP1, ZGPAT, ZHX1, ZHX2, ZHX3, ZIC1, ZIC2, ZIC3, ZIC4, ZIC5, ZIK1, ZIM2, ZIM3, ZKSCAN1, ZKSCAN2, ZKSCAN3, ZKSCAN4, ZKSCAN5, ZKSCAN7, ZKSCAN8, ZMAT1, ZMAT4, ZNF10, ZNF100, ZNF101, ZNF107, ZNF112, ZNF114, ZNF12, ZNF121, ZNF124, ZNF132, ZNF133, ZNF134, ZNF135, ZNF136, ZNF138, ZNF14, ZNF140, ZNF141, ZNF142, ZNF143, ZNF146, ZNF148, ZNF154, ZNF155, ZNF157, ZNF16, ZNF160, ZNF165, ZNF169, ZNF17, ZNF174, ZNF175, ZNF177, ZNF18, ZNF180, ZNF181, ZNF182, ZNF184, ZNF189, ZNF19, ZNF195, ZNF197, ZNF2, ZNF20, ZNF200, ZNF202, ZNF205, ZNF207, ZNF208, ZNF211, ZNF212, ZNF213, ZNF214, ZNF215, ZNF217, ZNF219, ZNF22, ZNF221, ZNF222, ZNF223, ZNF224, ZNF225, ZNF226, ZNF227, ZNF229, ZNF23, ZNF230, ZNF232, ZNF233, ZNF234, ZNF235, ZNF236, ZNF239, ZNF24, ZNF248, ZNF25, ZNF250, ZNF251, ZNF253, ZNF254, ZNF256, ZNF257, ZNF26, ZNF260, ZNF263, ZNF264, ZNF266, ZNF267, ZNF268, ZNF273, ZNF274, ZNF275, ZNF276, ZNF277, ZNF28, ZNF280A, ZNF280B, ZNF280C, ZNF280D, ZNF281, ZNF282, ZNF283, ZNF284, ZNF285, ZNF286A, ZNF287, ZNF292, ZNF296, ZNF3, ZNF30, ZNF300, ZNF302, ZNF304, ZNF311, ZNF316, ZNF317, ZNF318, ZNF319, ZNF32, ZNF320, ZNF322, ZNF324, ZNF324B, ZNF326, ZNF329, ZNF331, ZNF333, ZNF334, ZNF335, ZNF337, ZNF33A, ZNF33B, ZNF34, ZNF341, ZNF343, ZNF345, ZNF346, ZNF347, ZNF35, ZNF350, ZNF354A, ZNF354B, ZNF354C, ZNF358, ZNF362, ZNF365, ZNF366, ZNF367, ZNF37A, ZNF382, ZNF383, ZNF384, ZNF385A, ZNF385B, ZNF385C, ZNF385D, ZNF391, ZNF394, ZNF395, ZNF396, ZNF397, ZNF398, ZNF404, ZNF407, ZNF408, ZNF41, ZNF410, ZNF414, ZNF415, ZNF416, ZNF417, ZNF418, ZNF419, ZNF420, ZNF423, ZNF425, ZNF426, ZNF428, ZNF429, ZNF43, ZNF430, ZNF431, ZNF432, ZNF433, ZNF436, ZNF438, ZNF439, ZNF44, ZNF440, ZNF441, ZNF442, ZNF443, ZNF444, ZNF445, ZNF446, ZNF449, ZNF45, ZNF451, ZNF454, ZNF460, ZNF461, ZNF462, ZNF467, ZNF468, ZNF469, ZNF470, ZNF471, ZNF473, ZNF474, ZNF479, ZNF48, ZNF480, ZNF483, ZNF484, ZNF485, ZNF486, ZNF487, ZNF488, ZNF490, ZNF491, ZNF492, ZNF493, ZNF496, ZNF497, ZNF500, ZNF501, ZNF502, ZNF503, ZNF506, ZNF507, ZNF510, ZNF511, ZNF512, ZNF512B, ZNF513, ZNF514, ZNF516, ZNF517, ZNF518A, ZNF518B, ZNF519, ZNF521, ZNF524, ZNF525, ZNF526, ZNF527, ZNF528, ZNF529, ZNF530, ZNF532, ZNF534, ZNF536, ZNF540, ZNF541, ZNF543, ZNF544, ZNF546, ZNF547, ZNF548, ZNF549, ZNF550, ZNF551, ZNF552, ZNF554, ZNF555, ZNF556, ZNF557, ZNF558, ZNF559, ZNF560, ZNF561, ZNF562, ZNF563, ZNF564, ZNF565, ZNF566, ZNF567, ZNF568, ZNF569, ZNF57, ZNF570, ZNF571, ZNF572, ZNF573, ZNF574, ZNF575, ZNF576, ZNF577, ZNF578, ZNF579, ZNF580, ZNF581, ZNF582, ZNF583, ZNF584, ZNF585A, ZNF585B, ZNF586, ZNF587, ZNF587B, ZNF589, ZNF592, ZNF594, ZNF595, ZNF596, ZNF597, ZNF598, ZNF599, ZNF600, ZNF605, ZNF606, ZNF607, ZNF608, ZNF609, ZNF610, ZNF611, ZNF613, ZNF614, ZNF615, ZNF616, ZNF618, ZNF619, ZNF620, ZNF621, ZNF623, ZNF624, ZNF625, ZNF626, ZNF627, ZNF628, ZNF629, ZNF630, ZNF639, ZNF641, ZNF644, ZNF646, ZNF648, ZNF649, ZNF652, ZNF653, ZNF654, ZNF655, ZNF658, ZNF66, ZNF660, ZNF662, ZNF664, ZNF665, ZNF667, ZNF668, ZNF669, ZNF670, ZNF671, ZNF672, ZNF674, ZNF675, ZNF676, ZNF677, ZNF678, ZNF679, ZNF680, ZNF681, ZNF682, ZNF683, ZNF684, ZNF687, ZNF688, ZNF689, ZNF69, ZNF691, ZNF692, ZNF695, ZNF696, ZNF697, ZNF699, ZNF7, ZNF70, ZNF700, ZNF701, ZNF703, ZNF704, ZNF705A, ZNF705B, ZNF705D, ZNF705G, ZNF706, ZNF707, ZNF708, ZNF709, ZNF71, ZNF710, ZNF711, ZNF713, ZNF714, ZNF716, ZNF717, ZNF718, ZNF721, ZNF724, ZNF726, ZNF727, ZNF728, ZNF729, ZNF730, ZNF732, ZNF735, ZNF736, ZNF737, ZNF74, ZNF740, ZNF746, ZNF747, ZNF749, ZNF750, ZNF75A, ZNF75D, ZNF76, ZNF761, ZNF763, ZNF764, ZNF765, ZNF766, ZNF768, ZNF77, ZNF770, ZNF771, ZNF772, ZNF773, ZNF774, ZNF775, ZNF776, ZNF777, ZNF778, ZNF780A, ZNF780B, ZNF782, ZNF783, ZNF784, ZNF785, ZNF786, ZNF787, ZNF789, ZNF79, ZNF790, ZNF791, ZNF792, ZNF793, ZNF799, ZNF8, ZNF80, ZNF800, ZNF804A, ZNF804B, ZNF805, ZNF808, ZNF81, ZNF813, ZNF814, ZNF816, ZNF821, ZNF823, ZNF827, ZNF829, ZNF83, ZNF830, ZNF831, ZNF835, ZNF836, ZNF837, ZNF84, ZNF841, ZNF843, ZNF844, ZNF845, ZNF846, ZNF85, ZNF850, ZNF852, ZNF853, ZNF860, ZNF865, ZNF875, ZNF878, ZNF879, ZNF880, ZNF883, ZNF888, ZNF891, ZNF892, ZNF90, ZNF91, ZNF92, ZNF93, ZNF98, ZNF99, ZSCAN1, ZSCAN10, ZSCAN12, ZSCAN16, ZSCAN18, ZSCAN2, ZSCAN20, ZSCAN21, ZSCAN22, ZSCAN23, ZSCAN25, ZSCAN26, ZSCAN29, ZSCAN30, ZSCAN31, ZSCAN32, ZSCAN4, ZSCAN5A, ZSCAN5B, ZSCAN5C, ZSCAN9, ZUP1, ZXDA, ZXDB, ZXDC, ZZZ3
Column: 41598_2020_76705_MOESM2_ESM.xlsx-Sheet1-ensembl
Caption: a pseudogene, and DUX1 and DUX3 were not annotated in the Ensembl database (Table **S1**)  Supplementary Table S1

Genes (1627): ADNP, ADNP2, AEBP1, AEBP2, AHCTF1, AHDC1, AHR, AHRR, AIRE, AKAP8, AKAP8L, AKNA, ALX1, ALX3, ALX4, ANHX, ANKZF1, AR, ARGFX, ARHGAP35, ARID2, ARID3A, ARID3B, ARID3C, ARID5A, ARID5B, ARNT, ARNT2, ARX, ASCL1, ASCL2, ASCL3, ASCL4, ASCL5, ASH1L, ATF1, ATF2, ATF3, ATF4, ATF5, ATF6, ATF6B, ATF7, ATMIN, ATOH1, ATOH7, ATOH8, BACH1, BACH2, BARHL1, BARHL2, BARX1, BARX2, BATF, BATF2, BATF3, BAZ2A, BAZ2B, BBX, BCL11A, BCL11B, BCL6, BCL6B, BHLHA15, BHLHA9, BHLHE22, BHLHE23, BHLHE40, BHLHE41, BMAL1, BMAL2, BNC1, BNC2, BORCS8-MEF2B, BPTF, BRF2, BSX, CAMTA1, CAMTA2, CARF, CASZ1, CBLL2, CBX2, CC2D1A, CCDC169-SOHLH2, CCDC17, CDC5L, CDX1, CDX2, CDX4, CEBPA, CEBPB, CEBPD, CEBPE, CEBPG, CEBPZ, CENPA, CENPB, CENPS, CENPT, CENPX, CGGBP1, CHAMP1, CHCHD3, CIC, CLOCK, CPEB1, CPXCR1, CREB1, CREB3, CREB3L1, CREB3L2, CREB3L3, CREB3L4, CREB5, CREBL2, CREBZF, CREM, CRX, CSRNP1, CSRNP2, CSRNP3, CTCF, CTCFL, CUX1, CUX2, CXXC1, CXXC4, CXXC5, DACH1, DACH2, DBP, DBX1, DBX2, DDIT3, DEAF1, DLX1, DLX2, DLX3, DLX4, DLX5, DLX6, DMBX1, DMRT1, DMRT2, DMRT3, DMRTA1, DMRTA2, DMRTB1, DMRTC2, DMTF1, DNMT1, DNTTIP1, DOT1L, DPF1, DPF3, DPRX, DR1, DRAP1, DRGX, DUX4, DUXA, DZIP1, E2F1, E2F2, E2F3, E2F4, E2F5, E2F6, E2F7, E2F8, E4F1, EBF1, EBF2, EBF3, EBF4, EEA1, EGR1, EGR2, EGR3, EGR4, EHF, ELF1, ELF2, ELF3, ELF4, ELF5, ELK1, ELK3, ELK4, EMX1, EMX2, EN1, EN2, EOMES, EPAS1, ERF, ERG, ESR1, ESR2, ESRRA, ESRRB, ESRRG, ESX1, ETS1, ETS2, ETV1, ETV2, ETV3, ETV3L, ETV4, ETV5, ETV6, ETV7, EVX1, EVX2, FAM170A, FBXL19, FERD3L, FEV, FEZF1, FEZF2, FIGLA, FIZ1, FLI1, FLYWCH1, FOS, FOSB, FOSL1, FOSL2, FOXA1, FOXA2, FOXA3, FOXB1, FOXB2, FOXC1, FOXC2, FOXD1, FOXD2, FOXD3, FOXD4, FOXD4L1, FOXD4L3, FOXD4L4, FOXD4L5, FOXD4L6, FOXE1, FOXE3, FOXF1, FOXF2, FOXG1, FOXH1, FOXI1, FOXI2, FOXI3, FOXJ1, FOXJ2, FOXJ3, FOXK1, FOXK2, FOXL1, FOXL2, FOXM1, FOXN1, FOXN2, FOXN3, FOXN4, FOXO1, FOXO3, FOXO4, FOXO6, FOXP1, FOXP2, FOXP3, FOXP4, FOXQ1, FOXR1, FOXR2, FOXS1, GABPA, GATA1, GATA2, GATA3, GATA4, GATA5, GATA6, GATAD2A, GATAD2B, GBX1, GBX2, GCM1, GCM2, GFI1, GFI1B, GLI1, GLI2, GLI3, GLI4, GLIS1, GLIS2, GLIS3, GLMP, GLYR1, GMEB1, GMEB2, GPBP1, GPBP1L1, GRHL1, GRHL2, GRHL3, GSC, GSC2, GSX1, GSX2, GTF2B, GTF2I, GTF2IRD1, GTF2IRD2, GTF2IRD2B, GTF3A, GZF1, HAND1, HAND2, HBP1, HDX, HELT, HES1, HES2, HES3, HES4, HES5, HES6, HES7, HESX1, HEY1, HEY2, HEYL, HHEX, HIC1, HIC2, HIF1A, HIF3A, HINFP, HIVEP1, HIVEP2, HIVEP3, HLF, HLX, HMBOX1, HMG20A, HMG20B, HMGA1, HMGA2, HMGN3, HMX1, HMX2, HMX3, HNF1A, HNF1B, HNF4A, HNF4G, HOMEZ, HOXA1, HOXA10, HOXA11, HOXA13, HOXA2, HOXA3, HOXA4, HOXA5, HOXA6, HOXA7, HOXA9, HOXB1, HOXB13, HOXB2, HOXB3, HOXB4, HOXB5, HOXB6, HOXB7, HOXB8, HOXB9, HOXC10, HOXC11, HOXC12, HOXC13, HOXC4, HOXC5, HOXC6, HOXC8, HOXC9, HOXD1, HOXD10, HOXD11, HOXD12, HOXD13, HOXD3, HOXD4, HOXD8, HOXD9, HSF1, HSF2, HSF4, HSF5, HSFX1, HSFX2, HSFY1, HSFY2, IKZF1, IKZF2, IKZF3, IKZF4, IKZF5, INSM1, INSM2, IRF1, IRF2, IRF3, IRF4, IRF5, IRF6, IRF7, IRF8, IRF9, IRX1, IRX2, IRX3, IRX4, IRX5, IRX6, ISL1, ISL2, ISX, JAZF1, JDP2, JRK, JRKL, JUN, JUNB, JUND, KAT7, KCMF1, KCNIP3, KDM2A, KDM2B, KDM5B, KIN, KLF1, KLF10, KLF11, KLF12, KLF13, KLF14, KLF15, KLF16, KLF17, KLF2, KLF3, KLF4, KLF5, KLF6, KLF7, KLF8, KLF9, KMT2A, KMT2B, L3MBTL1, L3MBTL3, L3MBTL4, LBX1, LBX2, LCOR, LCORL, LEF1, LEUTX, LHX1, LHX2, LHX3, LHX4, LHX5, LHX6, LHX8, LHX9, LIN28A, LIN28B, LIN54, LMX1A, LMX1B, LTF, LYL1, MAF, MAFA, MAFB, MAFF, MAFG, MAFK, MAX, MAZ, MBD1, MBD2, MBD3, MBD4, MBD6, MBNL2, MECOM, MECP2, MEF2A, MEF2B, MEF2C, MEF2D, MEIS1, MEIS2, MEIS3, MEOX1, MEOX2, MESP1, MESP2, MGA, MITF, MIXL1, MKX, MLX, MLXIP, MLXIPL, MNT, MNX1, MSANTD1, MSANTD3, MSANTD4, MSC, MSGN1, MSX1, MSX2, MTERF1, MTERF2, MTERF3, MTERF4, MTF1, MTF2, MXD1, MXD3, MXD4, MXI1, MYB, MYBL1, MYBL2, MYC, MYCL, MYCN, MYF5, MYF6, MYNN, MYOD1, MYOG, MYPOP, MYRF, MYRFL, MYSM1, MYT1, MYT1L, MZF1, NACC2, NAIF1, NANOG, NANOGNB, NANOGP8, NCOA1, NCOA2, NCOA3, NEUROD1, NEUROD2, NEUROD4, NEUROD6, NEUROG1, NEUROG2, NEUROG3, NFAT5, NFATC1, NFATC2, NFATC3, NFATC4, NFE2, NFE2L1, NFE2L2, NFE2L3, NFIA, NFIB, NFIC, NFIL3, NFIX, NFKB1, NFKB2, NFX1, NFXL1, NFYA, NFYB, NFYC, NHLH1, NHLH2, NKRF, NKX1-1, NKX1-2, NKX2-1, NKX2-2, NKX2-3, NKX2-4, NKX2-5, NKX2-6, NKX2-8, NKX3-1, NKX3-2, NKX6-1, NKX6-2, NKX6-3, NME2, NOBOX, NOTO, NPAS1, NPAS2, NPAS3, NPAS4, NR0B1, NR1D1, NR1D2, NR1H2, NR1H3, NR1H4, NR1I2, NR1I3, NR2C1, NR2C2, NR2E1, NR2E3, NR2F1, NR2F2, NR2F6, NR3C1, NR3C2, NR4A1, NR4A2, NR4A3, NR5A1, NR5A2, NR6A1, NRF1, NRL, OLIG1, OLIG2, OLIG3, ONECUT1, ONECUT2, ONECUT3, OSR1, OSR2, OTP, OTX1, OTX2, OVOL1, OVOL2, OVOL3, PA2G4, PATZ1, PAX1, PAX2, PAX3, PAX4, PAX5, PAX6, PAX7, PAX8, PAX9, PBX1, PBX2, PBX3, PBX4, PCGF2, PCGF6, PDX1, PEG3, PGR, PHF1, PHF19, PHF20, PHF21A, PHOX2A, PHOX2B, PIN1, PITX1, PITX2, PITX3, PKNOX1, PKNOX2, PLAG1, PLAGL1, PLAGL2, PLSCR1, POGK, POU1F1, POU2AF1, POU2F1, POU2F2, POU2F3, POU3F1, POU3F2, POU3F3, POU3F4, POU4F1, POU4F2, POU4F3, POU5F1, POU5F1B, POU5F2, POU6F1, POU6F2, PPARA, PPARD, PPARG, PRDM1, PRDM10, PRDM12, PRDM13, PRDM14, PRDM15, PRDM16, PRDM2, PRDM4, PRDM5, PRDM6, PRDM8, PRDM9, PREB, PRMT3, PROP1, PROX1, PROX2, PRR12, PRRX1, PRRX2, PTF1A, PURA, PURB, PURG, RAG1, RARA, RARB, RARG, RAX, RAX2, RBAK, RBCK1, RBPJ, RBPJL, RBSN, REL, RELA, RELB, REPIN1, REST, REXO4, RFX1, RFX2, RFX3, RFX4, RFX5, RFX6, RFX7, RFX8, RHOXF1, RHOXF2, RHOXF2B, RLF, RORA, RORB, RORC, RREB1, RUNX1, RUNX2, RUNX3, RXRA, RXRB, RXRG, SAFB, SAFB2, SALL1, SALL2, SALL3, SALL4, SATB1, SATB2, SCAND3, SCMH1, SCML4, SCRT1, SCRT2, SCX, SEBOX, SETBP1, SETDB1, SETDB2, SGSM2, SHOX, SHOX2, SIM1, SIM2, SIX1, SIX2, SIX3, SIX4, SIX5, SIX6, SKI, SKIL, SKOR1, SKOR2, SLC2A4RG, SMAD1, SMAD3, SMAD4, SMAD5, SMAD9, SMYD3, SNAI1, SNAI2, SNAI3, SNAPC2, SNAPC4, SNAPC5, SOHLH1, SOHLH2, SON, SOX1, SOX10, SOX11, SOX12, SOX13, SOX14, SOX15, SOX17, SOX18, SOX2, SOX21, SOX3, SOX30, SOX4, SOX5, SOX6, SOX7, SOX8, SOX9, SP1, SP100, SP110, SP140, SP140L, SP2, SP3, SP4, SP5, SP6, SP7, SP8, SP9, SPDEF, SPEN, SPI1, SPIB, SPIC, SPZ1, SRCAP, SREBF1, SREBF2, SRF, SRY, ST18, STAT1, STAT2, STAT3, STAT4, STAT5A, STAT5B, STAT6, TAL1, TAL2, TBP, TBPL1, TBPL2, TBR1, TBX1, TBX10, TBX15, TBX18, TBX19, TBX2, TBX20, TBX21, TBX22, TBX3, TBX4, TBX5, TBX6, TBXT, TCF12, TCF15, TCF20, TCF21, TCF23, TCF24, TCF3, TCF4, TCF7, TCF7L1, TCF7L2, TCFL5, TEAD1, TEAD2, TEAD3, TEAD4, TEF, TERB1, TERF1, TERF2, TET1, TET2, TET3, TFAP2A, TFAP2B, TFAP2C, TFAP2D, TFAP2E, TFAP4, TFCP2, TFCP2L1, TFDP1, TFDP2, TFDP3, TFE3, TFEB, TFEC, TGIF1, TGIF2, TGIF2LX, TGIF2LY, THAP1, THAP10, THAP11, THAP12, THAP2, THAP3, THAP4, THAP5, THAP6, THAP7, THAP8, THAP9, THRA, THRB, THYN1, TIGD1, TIGD2, TIGD3, TIGD4, TIGD5, TIGD6, TIGD7, TLX1, TLX2, TLX3, TMF1, TOPORS, TP53, TP63, TP73, TPRX1, TRAFD1, TRERF1, TRPS1, TSC22D1, TSHZ1, TSHZ2, TSHZ3, TTF1, TWIST1, TWIST2, UBP1, UNCX, USF1, USF2, USF3, VAX1, VAX2, VDR, VENTX, VEZF1, VSX1, VSX2, WIZ, WT1, XBP1, XPA, YBX1, YBX2, YBX3, YY1, YY2, ZBED1, ZBED11, ZBED2, ZBED3, ZBED4, ZBED5, ZBED6, ZBTB1, ZBTB10, ZBTB11, ZBTB12, ZBTB14, ZBTB16, ZBTB17, ZBTB18, ZBTB2, ZBTB20, ZBTB21, ZBTB22, ZBTB24, ZBTB25, ZBTB26, ZBTB3, ZBTB32, ZBTB33, ZBTB34, ZBTB35, ZBTB37, ZBTB38, ZBTB39, ZBTB4, ZBTB40, ZBTB41, ZBTB42, ZBTB43, ZBTB44, ZBTB45, ZBTB46, ZBTB47, ZBTB48, ZBTB49, ZBTB5, ZBTB6, ZBTB7A, ZBTB7B, ZBTB7C, ZBTB8A, ZBTB8B, ZBTB9, ZC3H8, ZEB1, ZEB2, ZFAT, ZFHX2, ZFHX3, ZFHX4, ZFP1, ZFP14, ZFP2, ZFP28, ZFP3, ZFP30, ZFP37, ZFP41, ZFP42, ZFP57, ZFP62, ZFP64, ZFP69, ZFP69B, ZFP82, ZFP90, ZFP91, ZFP92, ZFPM1, ZFPM2, ZFTA, ZFX, ZFY, ZGLP1, ZGPAT, ZHX1, ZHX2, ZHX3, ZIC1, ZIC2, ZIC3, ZIC4, ZIC5, ZIK1, ZIM2, ZIM3, ZKSCAN1, ZKSCAN2, ZKSCAN3, ZKSCAN4, ZKSCAN5, ZKSCAN7, ZKSCAN8, ZMAT1, ZMAT4, ZNF10, ZNF100, ZNF101, ZNF107, ZNF112, ZNF114, ZNF117, ZNF12, ZNF121, ZNF124, ZNF132, ZNF133, ZNF134, ZNF135, ZNF136, ZNF138, ZNF14, ZNF140, ZNF141, ZNF142, ZNF143, ZNF146, ZNF148, ZNF154, ZNF155, ZNF157, ZNF16, ZNF160, ZNF165, ZNF169, ZNF17, ZNF174, ZNF175, ZNF177, ZNF18, ZNF180, ZNF181, ZNF182, ZNF184, ZNF189, ZNF19, ZNF195, ZNF197, ZNF2, ZNF20, ZNF200, ZNF202, ZNF205, ZNF207, ZNF208, ZNF211, ZNF212, ZNF213, ZNF214, ZNF215, ZNF217, ZNF219, ZNF22, ZNF221, ZNF222, ZNF223, ZNF224, ZNF225, ZNF226, ZNF227, ZNF229, ZNF23, ZNF230, ZNF232, ZNF233, ZNF234, ZNF235, ZNF236, ZNF239, ZNF24, ZNF248, ZNF25, ZNF250, ZNF251, ZNF253, ZNF254, ZNF256, ZNF257, ZNF26, ZNF260, ZNF263, ZNF264, ZNF266, ZNF267, ZNF268, ZNF273, ZNF274, ZNF275, ZNF276, ZNF277, ZNF28, ZNF280A, ZNF280B, ZNF280C, ZNF280D, ZNF281, ZNF282, ZNF283, ZNF284, ZNF285, ZNF286A, ZNF287, ZNF292, ZNF296, ZNF3, ZNF30, ZNF300, ZNF302, ZNF304, ZNF311, ZNF316, ZNF317, ZNF318, ZNF319, ZNF32, ZNF320, ZNF322, ZNF324, ZNF324B, ZNF326, ZNF329, ZNF331, ZNF333, ZNF334, ZNF335, ZNF337, ZNF33A, ZNF33B, ZNF34, ZNF341, ZNF343, ZNF345, ZNF346, ZNF347, ZNF35, ZNF350, ZNF354A, ZNF354B, ZNF354C, ZNF358, ZNF362, ZNF365, ZNF366, ZNF367, ZNF37A, ZNF382, ZNF383, ZNF384, ZNF385A, ZNF385B, ZNF385C, ZNF385D, ZNF391, ZNF394, ZNF395, ZNF396, ZNF397, ZNF398, ZNF404, ZNF407, ZNF408, ZNF41, ZNF410, ZNF414, ZNF415, ZNF416, ZNF417, ZNF418, ZNF419, ZNF420, ZNF423, ZNF425, ZNF426, ZNF428, ZNF429, ZNF43, ZNF430, ZNF431, ZNF432, ZNF433, ZNF436, ZNF438, ZNF439, ZNF44, ZNF440, ZNF441, ZNF442, ZNF443, ZNF444, ZNF445, ZNF446, ZNF449, ZNF45, ZNF451, ZNF454, ZNF460, ZNF461, ZNF462, ZNF467, ZNF468, ZNF469, ZNF470, ZNF471, ZNF473, ZNF474, ZNF479, ZNF48, ZNF480, ZNF483, ZNF484, ZNF485, ZNF486, ZNF487, ZNF488, ZNF490, ZNF491, ZNF492, ZNF493, ZNF496, ZNF497, ZNF500, ZNF501, ZNF502, ZNF503, ZNF506, ZNF507, ZNF510, ZNF511, ZNF512, ZNF512B, ZNF513, ZNF514, ZNF516, ZNF517, ZNF518A, ZNF518B, ZNF519, ZNF521, ZNF524, ZNF525, ZNF526, ZNF527, ZNF528, ZNF529, ZNF530, ZNF532, ZNF534, ZNF536, ZNF540, ZNF541, ZNF543, ZNF544, ZNF546, ZNF547, ZNF548, ZNF549, ZNF550, ZNF551, ZNF552, ZNF554, ZNF555, ZNF556, ZNF557, ZNF558, ZNF559, ZNF560, ZNF561, ZNF562, ZNF563, ZNF564, ZNF565, ZNF566, ZNF567, ZNF568, ZNF569, ZNF57, ZNF570, ZNF571, ZNF572, ZNF573, ZNF574, ZNF575, ZNF576, ZNF577, ZNF578, ZNF579, ZNF580, ZNF581, ZNF582, ZNF583, ZNF584, ZNF585A, ZNF585B, ZNF586, ZNF587, ZNF587B, ZNF589, ZNF592, ZNF594, ZNF595, ZNF596, ZNF597, ZNF598, ZNF599, ZNF600, ZNF605, ZNF606, ZNF607, ZNF608, ZNF609, ZNF610, ZNF611, ZNF613, ZNF614, ZNF615, ZNF616, ZNF618, ZNF619, ZNF620, ZNF621, ZNF623, ZNF624, ZNF625, ZNF626, ZNF627, ZNF628, ZNF629, ZNF630, ZNF639, ZNF641, ZNF644, ZNF646, ZNF648, ZNF649, ZNF652, ZNF653, ZNF654, ZNF655, ZNF658, ZNF66, ZNF660, ZNF662, ZNF664, ZNF665, ZNF667, ZNF668, ZNF669, ZNF670, ZNF671, ZNF672, ZNF674, ZNF675, ZNF676, ZNF677, ZNF678, ZNF679, ZNF680, ZNF681, ZNF682, ZNF683, ZNF684, ZNF687, ZNF688, ZNF689, ZNF69, ZNF691, ZNF692, ZNF695, ZNF696, ZNF697, ZNF699, ZNF7, ZNF70, ZNF700, ZNF701, ZNF703, ZNF704, ZNF705A, ZNF705B, ZNF705D, ZNF705G, ZNF706, ZNF707, ZNF708, ZNF709, ZNF71, ZNF710, ZNF711, ZNF713, ZNF714, ZNF716, ZNF717, ZNF718, ZNF721, ZNF724, ZNF726, ZNF727, ZNF728, ZNF729, ZNF730, ZNF732, ZNF735, ZNF736, ZNF737, ZNF74, ZNF740, ZNF746, ZNF747, ZNF749, ZNF750, ZNF75A, ZNF75D, ZNF76, ZNF761, ZNF763, ZNF764, ZNF765, ZNF766, ZNF768, ZNF77, ZNF770, ZNF771, ZNF772, ZNF773, ZNF774, ZNF775, ZNF776, ZNF777, ZNF778, ZNF780A, ZNF780B, ZNF782, ZNF783, ZNF784, ZNF785, ZNF786, ZNF787, ZNF789, ZNF79, ZNF790, ZNF791, ZNF792, ZNF793, ZNF799, ZNF8, ZNF80, ZNF800, ZNF804A, ZNF804B, ZNF805, ZNF808, ZNF81, ZNF813, ZNF814, ZNF816, ZNF821, ZNF823, ZNF827, ZNF829, ZNF83, ZNF830, ZNF831, ZNF835, ZNF836, ZNF837, ZNF84, ZNF841, ZNF843, ZNF844, ZNF845, ZNF846, ZNF85, ZNF850, ZNF852, ZNF853, ZNF860, ZNF865, ZNF875, ZNF878, ZNF879, ZNF880, ZNF883, ZNF888, ZNF891, ZNF90, ZNF91, ZNF92, ZNF93, ZNF98, ZNF99, ZSCAN1, ZSCAN10, ZSCAN12, ZSCAN16, ZSCAN18, ZSCAN2, ZSCAN20, ZSCAN21, ZSCAN22, ZSCAN23, ZSCAN25, ZSCAN26, ZSCAN29, ZSCAN30, ZSCAN31, ZSCAN32, ZSCAN4, ZSCAN5A, ZSCAN5B, ZSCAN5C, ZSCAN9, ZUP1, ZXDA, ZXDB, ZXDC, ZZZ3
Column: 41598_2020_76705_MOESM2_ESM.xlsx-Sheet1-external_gene_x
Caption: a pseudogene, and DUX1 and DUX3 were not annotated in the Ensembl database (Table **S1**)  Supplementary Table S1

Paper: PMC7661723 (part 1 of 2)
